Paper: PMC4468523
Source: Rummagene, which extracts columns of genes from supplementary tables. Genes are given as human symbols even where the study used another organism, and not in the table's order.

Column: IAI.00161-15_zii999091303sd1.xlsx-DataSet_S1-DataSet_S1_related_to_Figure_3
Caption: Supplemental material
Genes (78): ADRB2 ANKK1 ARL14 BACH2 C2CD4A C6orf58 CASP10 CCL20 CCL22 CD40 CDH5 CLEC4E CSF1 CSF3 CXCL10 CXCL11 CYTH4 DEFB4B DOC2B DUSP5 EID3 FBXO32 FFAR2 G0S2 GBP4 GFPT2 GNA15 GPR141 HCAR3 ICAM1 IGFL1 IL18R1 IL1A IL23A IL36G IRAK2 KCNJ6 LMO2 LTB MMP10 MMP13 MTNR1A NAV3 NCCRP1 NFKB2 NR4A3 OXTR PAEP PDLIM3 PGLYRP2 PHF24 POU2F2 PRRX1 PTX3 RAD21L1 RASGRP1 RND1 RXFP1 S100A3 SDC4 SELE SH2D1B STAT5A STX11 TCIM TGM4 TNC TNF TNFAIP2 TNFAIP6 TNFRSF4 TNFRSF9 TNFSF18 TNNT2 TRAF1 UBASH3A UNC13A ZC3H12A

Column: IAI.00161-15_zii999091303sd1.xlsx-DataSet_S1-Unnamed_1
Caption: Supplemental material
Genes (78): ADRB2 ANKK1 ARL14 BACH2 C2CD4A CASP10 CCL20 CCL22 CD40 CDH5 CLEC4E CSF1 CSF3 CXCL10 CXCL11 CYTH4 DEFB4B DOC2B DUSP5 EID3 FBXO32 FFAR2 G0S2 GBP4 GFPT2 GNA15 GPR141 HCAR3 ICAM1 IGFL1 IL18R1 IL1A IL23A IL36G IRAK2 KCNJ6 LMO2 LTB MMP10 MMP13 MTNR1A NAV3 NCCRP1 NFKB2 NR4A3 OXTR PAEP PDLIM3 PGLYRP2 POU2F2 PRRX1 PTX3 RAD21L1 RASGRP1 RFLNA RND1 RXFP1 S100A3 SDC4 SELE SH2D1B SLC30A4-AS1 SOD2 STAT5A STX11 TGM4 TNC TNF TNFAIP2 TNFAIP6 TNFRSF4 TNFRSF9 TNFSF18 TNNT2 TRAF1 UBASH3A UNC13A ZC3H12A

Column: IAI.00161-15_zii999091303sd1.xlsx-DataSet_S3-Data_Set_S3_related_to_Figure_3
Caption: Supplemental material
Genes (78): ANKK1 BBC3 BCL2A1 BIRC3 BNIP5 C6orf58 CCL20 CD40 CEBPD CSF1 CSF2 CSF3 CX3CL1 CXCL10 CXCL2 CXCL3 CXCL6 CXCL8 CYTH4 DAPP1 DEFB4A DEFB4B EBI3 FAM43A FBLN5 G0S2 GFPT2 HCAR2 HCAR3 ICAM1 IL18R1 IL1A IL1B IL20 IL23A IL36G IL6 INHBA IRAK2 LAMP3 MFSD2A MMP13 NCCRP1 NFKB2 NFKBIA OLR1 OXTR PGLYRP2 PI3 PLAT PLAU PTGS2 RAD21L1 RAET1L RCAN1 RND1 S100A3 SGK1 SH2D1B SLC2A6 SNPH STAT5A STX11 TCIM TIFA TLR7 TMEM217 TMEM52B TNF TNFAIP2 TNFAIP3 TNFAIP6 TNFRSF9 TNIP3 TNNT2 TRAF1 UNC13A ZC3H12A

Column: IAI.00161-15_zii999091303sd1.xlsx-DataSet_S3-Unnamed_1
Caption: Supplemental material
Genes (78): ANKK1 BBC3 BCL2A1 BIRC3 CCL20 CCL4 CCL5 CD40 CEBPD CSF1 CSF2 CSF3 CX3CL1 CXCL10 CXCL2 CXCL3 CXCL6 CXCL8 CYTH4 DAPP1 DEFB4A DEFB4B EBI3 FAM43A FBLN5 G0S2 GFPT2 HCAR2 HCAR3 ICAM1 IL18R1 IL1A IL1B IL20 IL23A IL36G IL6 INHBA IRAK2 LAMP3 MFSD2A MMP13 NCCRP1 NFKB2 NFKBIA OLR1 OXTR PGLYRP2 PI3 PLAT PLAU PTGS2 RAD21L1 RAET1L RCAN1 RND1 S100A3 SGK1 SH2D1B SLC2A6 SNPH SOD2 STAT5A STX11 TIFA TLR7 TMEM217 TMEM52B TNF TNFAIP2 TNFAIP3 TNFAIP6 TNFRSF9 TNIP3 TNNT2 TRAF1 UNC13A ZC3H12A
